Paper: PMC8086342
Source: Rummagene, which extracts columns of genes from supplementary tables. Genes are given as human symbols even where the study used another organism, and not in the table's order.

Column: 12951_2021_867_MOESM1_ESM.docx-1-Primers
Caption: Additional file **1**  Additional file 1: Figure S1. Cell viabilities of SMCs cultured for 24 h with different concentrations of (A) PDGF-BB-induced synthetic SMCs, (B) rosuvastatin-treated contractile SMCs, and (C) rosuvastatin-treated synthetic SMCs. Figure S2. Cell apoptosis of rosuvastatin-treated contractile SMCs. Table S1. mRNA sequnce
Genes (5): CCL2, GAPDH, MMP2, MMP9, SPP1
